Paper: PMC6486645 (part 1 of 2)
Gene lists read by software from the paper's tables and supplementary files (Rummagene). Names were converted to human gene symbols, whatever the organism studied; row order is not kept.

Column: 41467_2019_9459_MOESM2_ESM.xlsx-wt_HPVCs_clusters_all-supplementary_data_1_single_cell_-RNA_sequencing
Caption: One third of cells (**1**)  Supplementary Data 1
Genes (1879): A1BG, A2M, AASDHPPT, ABCD4, ABCE1, ABHD17A, ABI2, ABL2, ABRACL, ABT1, ACADM, ACADVL, ACAP2, ACLY, ACOT9, ACSL3, ACSL4, ACTB, ACTN1, ACTN4, ACTR1A, ACTR2, ACTR3, ADAM10, ADAM15, ADAMTS1, ADAR, ADD3, ADGRL4, ADIPOR1, ADRM1, AFAP1L1, AFDN, AFF4, AGO2, AGPAT1, AHSA1, AIDA, AK1, AK2, AK3, AK6, AKAP12, AKAP13, AKIP1, AKIRIN1, AKIRIN2, ALG5, ALYREF, AMD1, AMN1, ANAPC11, ANAPC13, ANAPC15, ANGPT2, ANGPTL2, ANKRD10, ANKRD11, ANKRD40, ANTXR2, ANXA6, ANXA7, AP1S1, AP1S2, AP2M1, AP2S1, AP3D1, AP3S1, APH1A, APLN, APLP2, APP, ARF1, ARF3, ARF4, ARF6, ARGLU1, ARHGAP18, ARHGAP28, ARHGAP29, ARHGDIA, ARHGDIB, ARHGEF12, ARHGEF7, ARID1A, ARID3A, ARID4B, ARIH2, ARL1, ARL16, ARL2BP, ARL5A, ARL6IP4, ARL6IP6, ARLN, ARMCX3, ARPC1A, ARPC1B, ARPC2, ARPC3, ARPC4, ARPC5, ARPC5L, ARPP19, ASAP1, ASAP2, ASCC3, ASF1A, ASNSD1, ATG101, ATG12, ATG4A, ATOX1, ATP13A2, ATP1B1, ATP2A2, ATP5F1E, ATP5IF1, ATP5MC1, ATP5ME, ATP5MG, ATP5PF, ATP6AP1, ATP6V0B, ATP6V0E1, ATP6V1B2, ATP6V1D, ATP6V1E1, ATP6V1F, ATP6V1G1, ATP6V1H, ATRX, AUP1, AURKAIP1, AZIN1, B2M, B3GAT3, B4GALT1, B4GALT3, BAD, BAG6, BANF1, BAX, BBIP1, BBLN, BCAP29, BCAP31, BCAS2, BCKDK, BCL10, BCL2L12, BCL6B, BCL7B, BCL7C, BCLAF1, BEX3, BEX4, BID, BLCAP, BLOC1S1, BLOC1S4, BMERB1, BMP2K, BMPR2, BNIP2, BNIP3, BOD1, BOLA3, BORCS7, BPTF, BRD2, BRD4, BRD7, BRI3, BRK1, BROX, BTBD10, BTBD3, BTG1, BUD23, BUD31, BZW1, C11orf58, C12orf57, C12orf75, C14orf119, C19orf53, C19orf81, C1D, C1QBP, C1orf122, C1orf35, C1orf52, C1orf56, C5orf24, C6orf62, CA2, CACUL1, CACYBP, CALCRL, CALD1, CALM1, CALM3, CALU, CAMTA1, CANX, CAP1, CAPN2, CAPNS1, CAPRIN1, CAPZA1, CAPZA2, CAPZB, CARD8, CARHSP1, CAST, CAVIN1, CAVIN3, CBFB, CBX3, CCDC107, CCDC12, CCDC124, CCDC167, CCDC25, CCDC47, CCDC50, CCDC74A, CCDC85B, CCDC90B, CCM2, CCN2, CCNC, CCND1, CCNDBP1, CCNI, CCNL1, CCNY, CD151, CD164, CD276, CD34, CD40, CD46, CD47, CD55, CD59, CD63, CD81, CD9, CD93, CD99, CDC123, CDC26, CDC27, CDC34, CDC37, CDC42, CDC42BPA, CDC42BPB, CDC42EP1, CDC42EP2, CDC42EP3, CDC42SE1, CDC50A, CDH13, CDH5, CDK16, CDK17, CDK2AP2, CDKN2A, CDS2, CDV3, CEBPB, CEBPG, CELF1, CENPK, CENPW, CENPX, CEP170, CERS2, CERS6, CETN3, CFAP20, CFAP298, CFDP1, CFL1, CFLAR, CGGBP1, CHCHD1, CHCHD2, CHD1, CHD7, CHIC2, CHMP1B, CHMP2B, CHMP3, CHMP5, CHP1, CHST1, CHST12, CHTOP, CIAO2A, CIAO2B, CISD2, CISD3, CITED2, CKB, CKLF, CLDN7, CLDND1, CLEC11A, CLIC1, CLIC4, CLPP, CLPTM1L, CLTB, CLTC, CMAS, CMC2, CMIP, CMPK1, CMTM3, CMTM6, CMTM7, CMTM8, CNIH4, CNOT7, CNOT8, CNOT9, CNPY2, CNPY3, CNRIP1, COA3, COA6, COA8, COL15A1, COL4A1, COL4A2, COL5A2, COLGALT1, COMMD10, COMMD2, COMMD4, COPA, COPB1, COPS8, COPS9, COQ10B, CORO1B, COTL1, COX11, COX14, COX17, COX5B, COX6A1, COX6B1, COX6C, COX7A2, COX7A2L, COX7B, COX8A, CPM, CPNE2, CREM, CRIM1, CRIP2, CRK, CRMP1, CSDE1, CSNK1A1, CSNK1D, CSNK1E, CSRP2, CSTB, CTBP2, CTDNEP1, CTNNA1, CTNNB1, CTNNBIP1, CTNND1, CTSB, CTSL, CTTN, CWC15, CXCR4, CYB5A, CYB5B, CYB5R1, CYB5R3, CYBA, CYCS, CYRIB, CYTH2, CYYR1, DAB2, DAD1, DAP, DARS1, DAZAP1, DAZAP2, DBI, DBN1, DCAF7, DCK, DCTN6, DCTPP1, DCUN1D5, DDA1, DDAH2, DDB1, DDRGK1, DDX17, DDX18, DDX21, DDX3X, DDX46, DDX5, DDX52, DEF8, DEGS1, DENND2B, DENR, DERL1, DERL2, DESI1, DESI2, DFFA, DGCR6L, DGKD, DGKH, DGUOK, DHCR24, DHCR7, DHRS3, DHRSX, DHX36, DIAPH2, DICER1, DIMT1, DIPK1B, DIPK2B, DLC1, DLGAP4, DLL4, DNAJA1, DNAJA2, DNAJB11, DNAJB6, DNAJB9, DNAJC10, DNAJC2, DNAJC3, DNAJC7, DNAJC8, DNAJC9, DOCK4, DOCK6, DOCK9, DPH3, DPM3, DPYSL2, DR1, DRAM2, DST, DUS1L, DUSP1, DUSP14, DUSP4, DUSP5, DUSP6, DUT, DYNC1H1, DYNC1I2, DYNC1LI2, DYNLRB1, DYNLT1, E2F4, ECE1, ECM1, ECSCR, EDF1, EDN1, EFCAB14, EFEMP2, EFNA1, EFNB1, EFNB2, EGFL7, EGLN1, EGLN2, EHD4, EI24, EIF1, EIF1AX, EIF2AK4, EIF2S1, EIF2S2, EIF3J, EIF4E, EIF4E2, EIF4EBP1, EIF4EBP2, EIF4G1, EIF4G2, EIF4H, EIF5, EIF5A, EIF5B, ELAVL1, ELK3, ELOA, ELOB, ELOC, ELOF1, ELOVL1, ELOVL5, EMC10, EMC3, EMC4, EMC6, EMC8, EMCN, EMP1, ENG, ENOPH1, ENSA, ENY2, EPHA2, EPN1, EPS15, ERCC1, ERG, ERG28, ERGIC1, ERH, ERICH1, ERLEC1, ESAM, ESM1, ETF1, ETFA, ETNK1, ETS1, ETS2, EVA1B, EWSR1, EXOC3L1, EXOC7, EXOSC4, FADS2, FAM107B, FAM120AOS, FAM133B, FAM174C, FAM177A1, FAM204A, FAM241A, FAM32A, FAM3C, FAM50A, FAM89B, FASN, FBN2, FBXO7, FBXW5, FCGRT, FCN3, FDPS, FDX1, FERMT2, FEZ1, FEZ2, FGF12, FGF13, FGFR1, FGFR1OP2, FIBP, FIS1, FJX1, FKBP1A, FKBP2, FKBP4, FLI1, FLNA, FLT1, FLYWCH2, FNDC3B, FOXO1, FRMD4A, FRMD4B, FSCN1, FUS, FXYD5, FXYD6, FYN, FYRD1, G3BP1, G3BP2, GAB1, GABARAPL1, GABARAPL2, GABPB1, GADD45A, GALE, GALNT1, GANAB, GAP43, GASK1B, GBA2, GCC2, GDF15, GDI1, GET1, GFM1, GFPT1, GGCT, GGNBP2, GGPS1, GIMAP4, GINM1, GJA1, GJA4, GLG1, GLOD4, GLRX5, GLS, GLTP, GLUD1, GLUL, GMFG, GNAI1, GNAI2, GNAI3, GNAQ, GNAS, GNB1, GNB2, GNG11, GNG5, GNL1, GNL3, GOLGA7, GOLIM4, GOLPH3, GOLT1B, GON7, GOSR2, GPBP1, GPR4, GPSM3, GPX1, GPX4, GPX8, GRAMD1A, GRB10, GRB2, GRINA, GRK5, GRN, GRPEL1, GRPEL2, GSN, GSPT1, GSTO1, GTF2A2, GTF2E2, GTF2I, GTF3A, GTF3C6, GTPBP4, GUK1, GULP1, GYPC, H1-0, H1-10, H2AJ, H3-3A, H3-3B, H4C3, HADHA, HAGH, HAPLN1, HARS1, HDAC1, HDGFL3, HDHD2, HEBP1, HEBP2, HECTD1, HERPUD1, HEXA, HEY1, HEY2, HGS, HHEX, HIF1A, HIGD1A, HIGD2A, HLA-B, HLA-C, HLA-E, HLX, HMGCR, HMGN1, HMOX2, HNRNPA0, HNRNPA2B1, HNRNPA3, HNRNPAB, HNRNPD, HNRNPF, HNRNPH1, HNRNPH3, HNRNPK, HNRNPU, HNRNPUL1, HOPX, HOXB5, HOXB6, HOXB7, HOXB8, HP1BP3, HRAS, HSBP1, HSD17B12, HSF1, HSPB1, HSPE1, HSPG2, HSPH1, HYAL2, ID1, ID3, IDH1, IDH2, IDI1, IDS, IER2, IER3IP1, IFI16, IFI6, IFITM2, IFITM3, IFNGR1, IFNGR2, IFRD1, IFT27, IGF2BP1, IGF2BP2, IGF2R, IGFBP2, IGFBP3, IGFBP4, IGFBP6, IK, IKBIP, IL13RA1, IL3RA, IL6ST, ILK, IMP3, IMP4, INKA1, INO80C, INSIG1, INSR, IPO11, IPO7, IRAK1, ISG15, ITGA1, ITGA5, ITGAE, ITGB1, ITGB1BP1, ITM2A, ITM2B, ITPRID2, ITPRIPL2, IVNS1ABP, JAK1, JAM3, JARID2, JKAMP, JMJD1C, JOSD2, JUNB, JUND, KATNBL1, KCNJ2, KCTD10, KCTD20, KDELR2, KDM5B, KDR, KGD4, KHDRBS1, KIAA1191, KIF1B, KIF5B, KITLG, KLF3, KLF6, KLF7, KLHDC3, KLHL5, KNOP1, KPNA4, KPNB1, KRAS, KRT10, KTN1, KXD1, LAMA4, LAMC1, LAMP1, LAMP2, LAMTOR1, LAMTOR2, LAMTOR4, LAMTOR5, LAPTM4B, LAPTM5, LARP1, LASP1, LBH, LBR, LDB2, LDLR, LEPROT, LEPROTL1, LIFR, LIMCH1, LIMD2, LIMS1, LIX1L, LMO2, LMO4, LPP, LRP10, LRRC32, LRRC4, LRRC59, LRRC8C, LRRFIP1, LSM1, LSM10, LSM12, LSM14A, LSM2, LSM3, LSM4, LSM6, LSM7, LSM8, LTAP1, LUC7L3, LUZP1, LXN, LYPLA1, LYPLA2, LYSMD2, MACF1, MACROH2A1, MAF1, MAFG, MAGED2, MAGOH, MAN1A1, MANBAL, MANF, MAP1B, MAP1LC3B, MAP1S, MAP2K1, MAP2K6, MAP3K11, MAP3K13, MAP4, MAP4K4, MAP7D1, MAPK1, MAPK1IP1L, MAPK6, MAPRE1, MARCHF2, MARCHF6, MARCKS, MARCKSL1, MAST4, MAT2A, MAX, MAZ, MBOAT7, MCAM, MCFD2, MCL1, MCRIP1, MCUR1, MDFI, MDM4, MEA1, MEAF6, MECOM, MED10, MED19, MED28, MED4, MEF2C, MESD, METTL23, METTL26, METTL5, METTL9, MFAP2, MGAT1, MGST2, MICA, MICOS10, MIDN, MIEN1, MINDY2, MKNK2, MLEC, MLF1, MLLT11, MLX, MLXIP, MMAB, MMD, MMP1, MMP14, MMP2, MMP24OS, MMRN2, MOB1A, MOB4, MOCS2, MORF4L1, MPC1, MPC2, MPG, MPHOSPH8, MPRIP, MPV17, MPZL1, MRFAP1, MRPL12, MRPL13, MRPL15, MRPL16, MRPL17, MRPL18, MRPL19, MRPL20, MRPL22, MRPL33, MRPL34, MRPL36, MRPL4, MRPL41, MRPL42, MRPL43, MRPL47, MRPL50, MRPL51, MRPL52, MRPL55, MRPL57, MRPL9, MRPS11, MRPS12, MRPS14, MRPS15, MRPS18B, MRPS18C, MRPS21, MRPS25, MRPS34, MRPS5, MRPS7, MSL3, MSMO1, MSMP, MSN, MSRB2, MTCH1, MTDH, MTF2, MTIF3, MTPN, MTRF1L, MTSS1, MVB12A, MVD, MXD4, MYADM, MYDGF, MYH9, MYL12A, MYL12B, MYL6, MYO10, MYO1B, MYO1C, MYO6, MYOZ2, MYZAP, MZT1, MZT2A, N4BP2L2, NAA10, NAA38, NAGK, NARF, NBDY, NCBP2AS2, NCK1, NCKAP1, NCOA4, NCOR1, NDFIP2, NDRG2, NDST1, NDUFA1, NDUFA2, NDUFA3, NDUFA5, NDUFA6, NDUFA8, NDUFAB1, NDUFAF3, NDUFAF4, NDUFB1, NDUFB2, NDUFB3, NDUFB4, NDUFB6, NDUFB7, NDUFC1, NDUFC2, NDUFS2, NDUFS3, NDUFS6, NDUFS7, NDUFV2, NECAP2, NECTIN2, NEDD1, NEDD8, NENF, NES, NETO2, NHERF2, NICOL1, NID1, NID2, NINJ1, NIPA2, NIPSNAP2, NKIRAS2, NKTR, NOL11, NOL4L, NOP10, NOSIP, NOTCH1, NOTCH4, NOVA2, NPDC1, NPTN, NRAS, NRBP1, NREP, NRGN, NRP1, NRP2, NSD1, NSD3, NSL1, NSMCE3, NT5C, NT5C3A, NT5C3B, NTAN1, NTMT1, NUBP2, NUDT15, NUDT21, NUDT3, NUDT4, NUTF2, NXT1, OAT, OAZ1, OAZ2, ORAI2, ORMDL1, OS9, OSBPL8, OST4, OSTF1, OTUB1, OXLD1, P3H1, PABPN1, PAFAH1B1, PAFAH1B2, PAIP1, PAIP2, PAK2, PAM, PANK3, PAPOLA, PAPSS1, PBRM1, PCBP1, PCGF2, PCNP, PCTP, PDAP1, PDCD10, PDCD2, PDCD6, PDCD6IP, PDCL3, PDE4B, PDGFA, PDGFB, PDLIM2, PDLIM5, PDZD11, PEA15, PECAM1, PEDS1, PELO, PET100, PFDN1, PFDN2, PFKP, PFN1, PGAP6, PGF, PGK1, PGP, PHACTR2, PHC2, PHF14, PHF20L1, PHF5A, PHF6, PHLDA1, PHLDA2, PICALM, PIGT, PIM3, PIN1, PIN4, PIP4K2A, PITPNA, PITPNC1, PJA2, PKIB, PKIG, PKN2, PLAAT3, PLAU, PLAUR, PLEK2, PLEKHA1, PLEKHA3, PLEKHB2, PLEKHG1, PLK2, PLOD1, PLPP2, PLPP3, PLS3, PLVAP, PLXNA2, PLXND1, PNKD, PNN, PNP, PNRC1, PODXL, POLR1F, POLR2C, POLR2E, POLR2F, POLR2J, POLR2K, POLR2L, POLR3K, POMP, POP7, POPDC3, PPFIBP1, PPID, PPIE, PPIG, PPM1F, PPM1G, PPP1CA, PPP1CB, PPP1R11, PPP1R12A, PPP1R14B, PPP1R15A, PPP1R18, PPP1R2, PPP2CA, PPP2CB, PPP2R2A, PPP2R3C, PPP2R5C, PPP2R5E, PPP3CA, PPP4C, PPP4R2, PPP6C, PRADC1, PRCP, PRDM1, PRDX5, PRELID1, PREX1, PRKAR1A, PRKAR2A, PRMT2, PROCR, PRPF19, PRPF38A, PRPF38B, PRPF40A, PRR13, PRRC2C, PRSS23, PRXL2A, PSENEN, PSMA7, PSMB2, PSMD10, PSMD11, PSMD12, PSMD13, PSMD3, PSMD7, PSME3IP1, PTBP1, PTGES3, PTK2, PTMS, PTP4A1, PTP4A2, PTP4A3, PTPN11, PTPN12, PTPRA, PTPRG, PTPRS, PTS, PTTG1IP, PUF60, PUM1, PWP1, PXDN, PYM1, QKI, QPCT, RAB10, RAB11A, RAB13, RAB14, RAB18, RAB1A, RAB21, RAB28, RAB2A, RAB31, RAB4A, RAB5A, RAB5C, RAB5IF, RAB6A, RAB7A, RAB8A, RABEP1, RABIF, RAC1, RAD21, RAD23A, RAI14, RALA, RALB, RALBP1, RALY, RAMAC, RAMP2, RANGRF, RAP1A, RAP1B, RAP2A, RAP2B, RAP2C, RAPGEF1, RAPH1, RARG, RASGRP3, RASIP1, RASSF2, RB1, RBBP6, RBBP7, RBFOX2, RBIS, RBM17, RBM25, RBM39, RBM42, RBM7, RBM8A, RBMS1, RBP1, RBPMS, RDH11, RDX, RECQL, REEP3, REEP5, REPIN1, RER1, RERE, RESF1, REST, REX1BD, RFK, RFLNB, RFXANK, RGL1, RGL2, RGS19, RGS3, RGS5, RHEB, RHOA, RHOB, RHOC, RHOG, RIT1, RMND5A, RNASE1, RNASEH2C, RNF11, RNF13, RNF145, RNF149, RNF181, RNF187, RNF19A, RNF2, RNF213, RNF24, RNF7, RNH1, RNPS1, RO60, ROBO4, ROCK1, ROMO1, RPIA, RPL26L1, RPL36AL, RPN1, RPP30, RPS19BP1, RPS26, RPS6KA2, RRAGA, RRAS, RRBP1, RRP7A, RSF1, RSRC2, RSRP1, RSU1, RTF1, RTF2, RTL8A, RTL8C, RTN4, RWDD1, RWDD4, RYBP, S100A11, S100A16, S1PR1, SAE1, SAP18, SAP30BP, SAR1A, SAT1, SBDS, SCAF11, SCAND1, SCML1, SCN3B, SCP2, SDF2, SDF4, SDHAF2, SDHAF3, SDHB, SDHD, SEC13, SEC14L1, SEC22B, SEC23A, SEC31A, SEC61A1, SEC61B, SEC61G, SEC62, SEC63, SECISBP2, SELENOF, SELENOH, SELENOK, SELENOP, SELENOS, SELENOT, SELENOW, SEM1, SEPTIN10, SEPTIN2, SEPTIN7, SERF2, SERINC1, SERINC3, SERP1, SERP2, SERPINB6, SERPINH1, SET, SETD5, SETX, SF1, SF3B1, SF3B2, SF3B6, SFPQ, SFT2D1, SGCB, SH2B3, SH3BGRL, SH3BGRL3, SH3BP5, SH3GLB1, SHC1, SHISA5, SIAH1, SIGIRR, SIKE1, SINHCAF, SIPA1, SIPA1L2, SIRAL2, SIVA1, SKIL, SLC12A2, SLC16A3, SLC20A1, SLC25A11, SLC25A24, SLC25A37, SLC2A3, SLC35B1, SLC35G2, SLC36A4, SLC38A1, SLC38A2, SLC39A1, SLC39A8, SLC4A7, SLC75A1, SLC9D1, SLIRP, SLTM, SMAD2, SMAD5, SMAGP, SMAP1, SMARCA4, SMARCA5, SMARCB1, SMARCC1, SMCO4, SMIM10L1, SMIM12, SMIM15, SMIM29, SMIM30, SMIM7, SMURF2, SNAP23, SNCA, SNCG, SNF8, SNRK, SNRNP25, SNRNP27, SNRPA1, SNRPB, SNRPB2, SNRPC, SNRPD1, SNRPG, SNRPN, SNW1, SNX3, SOCS3, SON, SORBS3, SOX11, SOX17, SOX18, SOX4, SPAG7, SPAG9, SPATS2, SPCS2, SPCS3, SPG21, SPPL2A, SPRED1, SPRING1, SPRY1, SPRY4, SPTAN1, SPTBN1, SPTSSA, SQLE, SREK1, SREK1IP1, SRI, SRP14, SRP19, SRP54, SRP9, SRPX, SRRM1, SRRM2, SRSF1, SRSF10, SRSF11, SRSF2, SRSF3, SRSF4, SRSF5, SRSF6, SRSF7, SRSF8, SRSF9, SS18L2, SSBP3, SSNA1, SSU72, STAG2, STARD3NL, STARD4, STARD7, STAU1, STC1, STIM2, STIP1, STK17A, STK25, STMN1, STMP1, STOML2, STRAP, STRN3, STUB1, STX10, STX4, SUB1, SUGT1, SUMO1, SUMO2, SUPT4H1, SURF4, SV2A, SVBP, SVIL, SVIP, SYAP1, SYNCRIP, SYNGR2, SYPL1, SYT1, SZRD1, TADA3, TAF11, TAF12, TAF7, TANK, TAOK1, TAX1BP1, TAX1BP3, TBCA, TBCB, TCEA1, TCEA2, TCEAL4, TCEAL7, TCEAL9, TCF25, TCF4, TCIM, TCP1, TDG, TEAD2, TERF2IP, TEX264, TFAM, TFDP1, TFPI, TFPT, TGFB1, TGFB1I1, TGFBR2, TGIF1, TGOLN2, THBD, THOC3, THRAP3, THSD1, THY1, THYN1, TIAL1, TIE1, TIMCC, TIMM10, TIMM10B, TIMM17A, TIPRL, TJP1, TLE5, TLN1, TLNRD1, TM2D1, TM2D2, TM4SF1, TM4SF18, TM9SF2, TM9SF3, TMA7, TMBIM6, TMC6, TMCO1, TMED2, TMED3, TMED4, TMED7, TMED9, TMEM109, TMEM11, TMEM123, TMEM160, TMEM165, TMEM167A, TMEM170A, TMEM181, TMEM183A, TMEM203, TMEM204, TMEM205, TMEM208, TMEM219, TMEM230, TMEM243, TMEM248, TMEM255B, TMEM33, TMEM50A, TMEM50B, TMEM59, TMEM65, TMEM9B, TMPO, TMSB10, TMSB4X, TNFAIP1, TNFRSF10D, TNFRSF1A, TNPO1, TNRC6B, TOMM22, TOMM40, TOMM5, TOP1, TOR1A, TOR1AIP2, TP53I11, TP53I3, TP53INP2, TPBG, TPGS2, TPM3, TPM4, TPR, TPRKB, TPST2, TPT1, TRA2A, TRA2B, TRAF4, TRAM1, TRAPPC1, TRAPPC3, TRAPPC4, TRIAP1, TRIB3, TRIM2, TRIM27, TRIOBP, TRIR, TRMT10C, TRMT112, TRPT1, TSC22D1, TSC22D3, TSC22D4, TSG101, TSN, TSNAX, TSPAN13, TSPAN14, TSPAN15, TSPAN18, TSPAN4, TSPO, TSPYL1, TSR3, TTYH3, TUBA1A, TUBA1B, TUBB2A, TUBB6, TUBG1, TUG1, TUSC2, TUSC3, TWF2, TXN2, TXNDC12, TXNDC17, TXNDC9, TXNL4A, TXNRD1, U2SURP, UACA, UBA1, UBA2, UBALD2, UBE2A, UBE2B, UBE2D1, UBE2D2, UBE2D3, UBE2E1, UBE2F, UBE2G1, UBE2H, UBE2I, UBE2J1, UBE2J2, UBE2K, UBE2L3, UBE2M, UBE2N, UBE2Q1, UBE2R2, UBE2Z, UBL5, UBTD1, UFC1, UFD1, UFM1, UGDH, UNC5B, UPF3A, UPP1, UQCR11, URM1, UROS, USB1, USP11, USP14, USP22, USP31, USP9X, UTP11, UTRN, VAMP2, VAMP3, VAMP8, VAPA, VASP, VAT1, VCF1, VCL, VCP, VGLL4, VOPP1, VPS26A, VPS28, VPS29, VPS37A, VTI1B, WAC, WASF2, WBP2, WDR1, WDR26, WDR45B, WDR83OS, WIPI1, WSB1, WSB2, WTAP, WWTR1, XBP1, XIAP, XPNPEP1, XPO1, YAP1, YES1, YIPF3, YIPF4, YIPF5, YIPF6, YME1L1, YPEL2, YPEL5, YRDC, YTHDC1, YTHDF2, YWHAB, YWHAE, YWHAG, YWHAH, YWHAZ, YY1, ZC3H11A, ZC3H13, ZC3H15, ZCCHC10, ZCCHC17, ZDHHC12, ZDHHC21, ZDHHC3, ZDHHC6, ZDHHC9, ZEB1, ZFAND5, ZFAND6, ZFP36L2, ZMPSTE24, ZNF207, ZNF22, ZNF428, ZNF511, ZNF706, ZNHIT1, ZNRF1, ZSWIM7, ZYX

Column: 41467_2019_9459_MOESM2_ESM.xlsx-wt_HPVCs_clusters_all-Unnamed_1
Caption: One third of cells (**1**)  Supplementary Data 1
Genes (1885): A1BG, A2M, AASDHPPT, ABCD4, ABCE1, ABHD17A, ABI2, ABL2, ABRACL, ABT1, ACADM, ACADVL, ACAP2, ACLY, ACOT9, ACSL3, ACSL4, ACTB, ACTN1, ACTN4, ACTR1A, ACTR2, ACTR3, ADAM10, ADAM15, ADAMTS1, ADAR, ADD3, ADGRL4, ADIPOR1, ADRM1, AFAP1L1, AFDN, AFF4, AGO2, AGPAT1, AHSA1, AIDA, AK1, AK2, AK3, AK6, AKAP12, AKAP13, AKIP1, AKIRIN1, AKIRIN2, ALG5, ALYREF, AMD1, AMN1, ANAPC11, ANAPC13, ANAPC15, ANGPT2, ANGPTL2, ANKRD10, ANKRD11, ANKRD40, ANTXR2, ANXA6, ANXA7, AP1S1, AP1S2, AP2M1, AP2S1, AP3D1, AP3S1, APH1A, APLN, APLP2, APP, ARF1, ARF3, ARF4, ARF6, ARGLU1, ARHGAP18, ARHGAP28, ARHGAP29, ARHGDIA, ARHGDIB, ARHGEF12, ARHGEF7, ARID1A, ARID3A, ARID4B, ARIH2, ARL1, ARL16, ARL2BP, ARL5A, ARL6IP4, ARL6IP6, ARLN, ARMCX3, ARPC1A, ARPC1B, ARPC2, ARPC3, ARPC4, ARPC5, ARPC5L, ARPP19, ASAP1, ASAP2, ASCC3, ASF1A, ASNSD1, ATG101, ATG12, ATG4A, ATOX1, ATP13A2, ATP1B1, ATP2A2, ATP5F1E, ATP5IF1, ATP5MC1, ATP5ME, ATP5MG, ATP5PF, ATP6AP1, ATP6V0B, ATP6V0E1, ATP6V1B2, ATP6V1D, ATP6V1E1, ATP6V1F, ATP6V1G1, ATP6V1H, ATRX, AUP1, AURKAIP1, AZIN1, B2M, B3GAT3, B4GALT1, B4GALT3, BAD, BAG6, BANF1, BAX, BBIP1, BBLN, BCAP29, BCAP31, BCAS2, BCKDK, BCL10, BCL2L12, BCL6B, BCL7B, BCL7C, BCLAF1, BEX3, BEX4, BID, BLCAP, BLOC1S1, BLOC1S4, BMERB1, BMP2K, BMPR2, BNIP2, BNIP3, BOD1, BOLA3, BORCS7, BPTF, BRD2, BRD4, BRD7, BRI3, BRK1, BROX, BTBD10, BTBD3, BTG1, BUD23, BUD31, BZW1, C11orf58, C12orf57, C12orf75, C14orf119, C19orf53, C19orf81, C1D, C1QBP, C1orf122, C1orf35, C1orf52, C1orf56, C5orf24, C6orf62, CA2, CACUL1, CACYBP, CALCRL, CALD1, CALM1, CALM3, CALU, CAMTA1, CANX, CAP1, CAPN2, CAPNS1, CAPRIN1, CAPZA1, CAPZA2, CAPZB, CARD8, CARHSP1, CAST, CAVIN1, CAVIN3, CBFB, CBX3, CCDC107, CCDC12, CCDC124, CCDC167, CCDC25, CCDC47, CCDC50, CCDC74A, CCDC85B, CCDC90B, CCM2, CCN2, CCNC, CCND1, CCNDBP1, CCNI, CCNL1, CCNY, CD151, CD164, CD276, CD34, CD40, CD46, CD47, CD55, CD59, CD63, CD81, CD9, CD93, CD99, CDC123, CDC26, CDC27, CDC34, CDC37, CDC42, CDC42BPA, CDC42BPB, CDC42EP1, CDC42EP2, CDC42EP3, CDC42SE1, CDC50A, CDH13, CDH5, CDK16, CDK17, CDK2AP2, CDKN2A, CDS2, CDV3, CEBPB, CEBPG, CELF1, CENPK, CENPW, CEP170, CERS2, CERS6, CETN3, CFAP20, CFAP298, CFDP1, CFL1, CFLAR, CGGBP1, CHCHD1, CHCHD2, CHD1, CHD7, CHIC2, CHMP1B, CHMP2B, CHMP3, CHMP5, CHP1, CHST1, CHST12, CHTOP, CIAO2A, CIAO2B, CISD2, CISD3, CITED2, CKB, CKLF, CLDN7, CLDND1, CLEC11A, CLIC1, CLIC4, CLPP, CLPTM1L, CLTB, CLTC, CMAS, CMC2, CMIP, CMPK1, CMTM3, CMTM6, CMTM7, CMTM8, CNIH4, CNOT7, CNOT8, CNOT9, CNPY2, CNPY3, CNRIP1, COA3, COA6, COA8, COL15A1, COL4A1, COL4A2, COL5A2, COLGALT1, COMMD10, COMMD2, COMMD4, COPA, COPB1, COPS8, COPS9, COQ10B, CORO1B, COTL1, COX11, COX14, COX17, COX5B, COX6A1, COX6B1, COX6C, COX7A2, COX7A2L, COX7B, COX8A, CPM, CPNE2, CREM, CRIM1, CRIP2, CRK, CRMP1, CSDE1, CSNK1A1, CSNK1D, CSNK1E, CSRP2, CSTB, CTBP2, CTDNEP1, CTNNA1, CTNNB1, CTNNBIP1, CTNND1, CTSB, CTSL, CTTN, CWC15, CXCR4, CYB5A, CYB5B, CYB5R1, CYB5R3, CYBA, CYCS, CYRIB, CYTH2, CYYR1, DAB2, DAD1, DAP, DARS1, DAZAP1, DAZAP2, DBI, DBN1, DCAF7, DCK, DCTN6, DCTPP1, DCUN1D5, DDA1, DDAH2, DDB1, DDRGK1, DDX17, DDX18, DDX21, DDX3X, DDX46, DDX5, DDX52, DEF8, DEGS1, DENND2B, DENR, DERL1, DERL2, DESI1, DESI2, DFFA, DGCR6L, DGKD, DGKH, DGUOK, DHCR24, DHCR7, DHRS3, DHRSX, DHX36, DIAPH2, DICER1, DIMT1, DIPK1B, DIPK2B, DLC1, DLGAP4, DLL4, DNAJA1, DNAJA2, DNAJB11, DNAJB6, DNAJB9, DNAJC10, DNAJC2, DNAJC3, DNAJC7, DNAJC8, DNAJC9, DOCK4, DOCK6, DOCK9, DPH3, DPM3, DPYSL2, DR1, DRAM2, DST, DUS1L, DUSP1, DUSP14, DUSP4, DUSP5, DUSP6, DUT, DYNC1H1, DYNC1I2, DYNC1LI2, DYNLRB1, DYNLT1, E2F4, ECE1, ECM1, ECSCR, EDF1, EDN1, EFCAB14, EFEMP2, EFNA1, EFNB1, EFNB2, EGFL7, EGLN1, EGLN2, EHD4, EI24, EIF1, EIF1AX, EIF2AK4, EIF2S1, EIF2S2, EIF3J, EIF4E, EIF4E2, EIF4EBP1, EIF4EBP2, EIF4G1, EIF4G2, EIF4H, EIF5, EIF5A, EIF5B, ELAVL1, ELK3, ELOA, ELOB, ELOC, ELOF1, ELOVL1, ELOVL5, EMC10, EMC3, EMC4, EMC6, EMC8, EMCN, EMP1, ENG, ENOPH1, ENSA, ENY2, EPHA2, EPN1, EPS15, ERCC1, ERG, ERG28, ERGIC1, ERH, ERICH1, ERLEC1, ESAM, ESM1, ETF1, ETFA, ETNK1, ETS1, ETS2, EVA1B, EWSR1, EXOC3L1, EXOC7, EXOSC4, FADS2, FAM107B, FAM120AOS, FAM133B, FAM174C, FAM177A1, FAM204A, FAM241A, FAM32A, FAM3C, FAM50A, FAM89B, FASN, FBN2, FBXO7, FBXW5, FCGRT, FCN3, FDPS, FDX1, FERMT2, FEZ1, FEZ2, FGF12, FGF13, FGFR1, FGFR1OP2, FIBP, FIS1, FJX1, FKBP1A, FKBP2, FKBP4, FLI1, FLNA, FLT1, FLYWCH2, FNDC3B, FOXO1, FRMD4A, FRMD4B, FSCN1, FUS, FXYD5, FXYD6, FYN, FYRD1, G3BP1, G3BP2, GAB1, GABARAPL1, GABARAPL2, GABPB1, GADD45A, GALE, GALNT1, GANAB, GAP43, GASK1B, GBA2, GCC2, GDF15, GDI1, GET1, GFM1, GFPT1, GGCT, GGNBP2, GGPS1, GIMAP4, GINM1, GJA1, GJA4, GLG1, GLOD4, GLRX5, GLS, GLTP, GLUD1, GLUL, GMFG, GNAI1, GNAI2, GNAI3, GNAQ, GNAS, GNB1, GNB2, GNG11, GNG5, GNL1, GNL3, GOLGA7, GOLIM4, GOLPH3, GOLT1B, GON7, GOSR2, GPBP1, GPR4, GPSM3, GPX1, GPX4, GPX8, GRAMD1A, GRB10, GRB2, GRINA, GRK5, GRN, GRPEL1, GRPEL2, GSN, GSPT1, GSTO1, GTF2A2, GTF2E2, GTF2I, GTF3A, GTF3C6, GTPBP4, GUK1, GULP1, GYPC, H1-0, H1-10, H2AJ, H3-3A, H3-3B, H4C3, HADHA, HAGH, HAPLN1, HARS1, HDAC1, HDHD2, HEBP1, HEBP2, HECTD1, HERPUD1, HEXA, HEY1, HEY2, HGS, HHEX, HIF1A, HIGD1A, HIGD2A, HLA-B, HLA-C, HLA-E, HLX, HMGCR, HMGN1, HMOX2, HNRNPA0, HNRNPA2B1, HNRNPA3, HNRNPAB, HNRNPD, HNRNPF, HNRNPH1, HNRNPH3, HNRNPK, HNRNPU, HNRNPUL1, HOPX, HOXB5, HOXB6, HOXB7, HOXB8, HP1BP3, HRAS, HSBP1, HSD17B12, HSF1, HSPB1, HSPE1, HSPG2, HSPH1, HYAL2, ID1, ID3, IDH1, IDH2, IDI1, IDS, IER2, IER3IP1, IFI16, IFI6, IFITM2, IFITM3, IFNGR1, IFNGR2, IFRD1, IFT27, IGF2BP1, IGF2BP2, IGF2R, IGFBP2, IGFBP3, IGFBP4, IGFBP6, IK, IKBIP, IL13RA1, IL3RA, IL6ST, ILK, IMP3, IMP4, INKA1, INO80C, INSIG1, INSR, IPO11, IPO7, IRAK1, ISG15, ITGA1, ITGA5, ITGAE, ITGB1, ITGB1BP1, ITM2A, ITM2B, ITPRID2, ITPRIPL2, IVNS1ABP, JAK1, JAM3, JARID2, JKAMP, JMJD1C, JOSD2, JUNB, JUND, KATNBL1, KCNJ2, KCTD10, KCTD20, KDELR2, KDM5B, KDR, KGD4, KHDRBS1, KIAA1191, KIF1B, KIF5B, KITLG, KLF3, KLF6, KLF7, KLHDC3, KLHL5, KNOP1, KPNA4, KPNB1, KRAS, KRT10, KTN1, KXD1, LAMA4, LAMC1, LAMP1, LAMP2, LAMTOR1, LAMTOR2, LAMTOR4, LAMTOR5, LAPTM4B, LAPTM5, LARP1, LASP1, LBH, LBR, LDB2, LDLR, LEPROT, LEPROTL1, LIFR, LIMCH1, LIMD2, LIMS1, LIX1L, LMO2, LMO4, LPP, LRP10, LRRC32, LRRC4, LRRC59, LRRC8C, LRRFIP1, LSM1, LSM10, LSM12, LSM14A, LSM2, LSM3, LSM4, LSM6, LSM7, LSM8, LTAP1, LUC7L3, LUZP1, LXN, LYPLA1, LYPLA2, LYSMD2, MACF1, MACROH2A1, MAF1, MAFG, MAGED2, MAGOH, MAN1A1, MANBAL, MANF, MAP1B, MAP1LC3B, MAP1S, MAP2K1, MAP2K6, MAP3K11, MAP3K13, MAP4, MAP4K4, MAP7D1, MAPK1, MAPK1IP1L, MAPK6, MAPRE1, MARCHF2, MARCHF6, MARCKS, MARCKSL1, MAST4, MAT2A, MAX, MAZ, MBOAT7, MCAM, MCFD2, MCL1, MCRIP1, MCUR1, MDFI, MDM4, MEA1, MEAF6, MECOM, MED10, MED19, MED28, MED4, MEF2C, MESD, METTL23, METTL26, METTL5, METTL9, MFAP2, MGAT1, MGST2, MICA, MICOS10, MIDN, MIEN1, MINDY2, MKNK2, MLEC, MLF1, MLLT11, MLX, MLXIP, MMAB, MMD, MMP1, MMP14, MMP2, MMP24OS, MMRN2, MOB1A, MOB4, MOCS2, MORF4L1, MPC1, MPC2, MPG, MPHOSPH8, MPRIP, MPV17, MPZL1, MRFAP1, MRPL12, MRPL13, MRPL15, MRPL16, MRPL17, MRPL18, MRPL19, MRPL20, MRPL22, MRPL33, MRPL34, MRPL36, MRPL4, MRPL41, MRPL42, MRPL43, MRPL47, MRPL50, MRPL51, MRPL52, MRPL55, MRPL57, MRPL9, MRPS11, MRPS12, MRPS14, MRPS15, MRPS18B, MRPS18C, MRPS21, MRPS25, MRPS34, MRPS5, MRPS7, MSL3, MSMO1, MSMP, MSN, MSRB2, MT-ATP6, MT-CO1, MT-CO2, MT-CO3, MT-CYB, MT-ND2, MT-ND3, MT-ND4L, MT-ND5, MT-ND6, MTCH1, MTDH, MTF2, MTIF3, MTPN, MTRF1L, MTSS1, MVB12A, MVD, MXD4, MYADM, MYDGF, MYH9, MYL12A, MYL12B, MYL6, MYO10, MYO1B, MYO1C, MYO6, MYOZ2, MYZAP, MZT1, MZT2A, N4BP2L2, NAA10, NAA38, NAGK, NARF, NBDY, NCBP2AS2, NCK1, NCKAP1, NCOA4, NCOR1, NDFIP2, NDRG2, NDST1, NDUFA1, NDUFA2, NDUFA3, NDUFA5, NDUFA6, NDUFA8, NDUFAB1, NDUFAF3, NDUFAF4, NDUFB1, NDUFB2, NDUFB3, NDUFB4, NDUFB6, NDUFB7, NDUFC1, NDUFC2, NDUFS2, NDUFS3, NDUFS6, NDUFS7, NDUFV2, NECAP2, NECTIN2, NEDD1, NEDD8, NENF, NES, NETO2, NHERF2, NICOL1, NID1, NID2, NINJ1, NIPA2, NIPSNAP2, NKIRAS2, NKTR, NOL11, NOL4L, NOP10, NOSIP, NOTCH1, NOTCH4, NOVA2, NPDC1, NPTN, NRAS, NRBP1, NREP, NRGN, NRP1, NRP2, NSD1, NSD3, NSL1, NSMCE3, NT5C, NT5C3A, NT5C3B, NTAN1, NTMT1, NUBP2, NUDT15, NUDT21, NUDT3, NUDT4, NUTF2, NXT1, OAT, OAZ1, OAZ2, ORAI2, ORMDL1, OS9, OSBPL8, OST4, OSTF1, OTUB1, OXLD1, P3H1, PABPN1, PAFAH1B1, PAFAH1B2, PAIP1, PAIP2, PAK2, PAM, PANK3, PAPOLA, PAPSS1, PBRM1, PCBP1, PCGF2, PCNP, PCTP, PDAP1, PDCD10, PDCD2, PDCD6, PDCD6IP, PDCL3, PDE4B, PDGFA, PDGFB, PDLIM2, PDLIM5, PDZD11, PEA15, PECAM1, PEDS1, PELO, PET100, PFDN1, PFDN2, PFKP, PFN1, PGAP6, PGF, PGK1, PGP, PHACTR2, PHC2, PHF14, PHF20L1, PHF5A, PHF6, PHLDA1, PHLDA2, PICALM, PIGT, PIM3, PIN1, PIN4, PIP4K2A, PITPNA, PITPNC1, PJA2, PKIB, PKIG, PKN2, PLAAT3, PLAU, PLAUR, PLEK2, PLEKHA1, PLEKHA3, PLEKHB2, PLEKHG1, PLK2, PLOD1, PLPP2, PLPP3, PLS3, PLVAP, PLXNA2, PLXND1, PNKD, PNN, PNP, PNRC1, PODXL, POLR1F, POLR2C, POLR2E, POLR2F, POLR2J, POLR2J3, POLR2K, POLR2L, POLR3K, POMP, POP7, POPDC3, PPFIBP1, PPID, PPIE, PPIG, PPM1F, PPM1G, PPP1CA, PPP1CB, PPP1R11, PPP1R12A, PPP1R14B, PPP1R15A, PPP1R18, PPP1R2, PPP2CA, PPP2CB, PPP2R2A, PPP2R3C, PPP2R5C, PPP2R5E, PPP3CA, PPP4C, PPP4R2, PPP6C, PRADC1, PRCP, PRDM1, PRDX5, PRELID1, PREX1, PRKAR1A, PRKAR2A, PRMT2, PROCR, PRPF19, PRPF38A, PRPF38B, PRPF40A, PRR13, PRRC2B, PRRC2C, PRSS23, PRXL2A, PSENEN, PSMA7, PSMB2, PSMD10, PSMD11, PSMD12, PSMD13, PSMD3, PSMD7, PSME3IP1, PTBP1, PTGES3, PTK2, PTMS, PTP4A1, PTP4A2, PTP4A3, PTPN11, PTPN12, PTPRA, PTPRG, PTPRS, PTS, PTTG1IP, PUF60, PUM1, PWP1, PXDN, PYM1, QKI, QPCT, RAB10, RAB11A, RAB13, RAB14, RAB18, RAB1A, RAB21, RAB28, RAB2A, RAB31, RAB4A, RAB5A, RAB5C, RAB5IF, RAB6A, RAB7A, RAB8A, RABEP1, RABIF, RAC1, RAD21, RAD23A, RAI14, RALA, RALB, RALBP1, RALY, RAMAC, RAMP2, RANGRF, RAP1A, RAP1B, RAP2A, RAP2B, RAP2C, RAPGEF1, RAPH1, RARG, RASGRP3, RASIP1, RASSF2, RB1, RBBP6, RBBP7, RBFOX2, RBIS, RBM17, RBM25, RBM39, RBM42, RBM7, RBM8A, RBMS1, RBP1, RBPMS, RDH11, RDX, RECQL, REEP3, REEP5, REPIN1, RER1, RERE, RESF1, REST, REX1BD, RFK, RFLNB, RFXANK, RGL1, RGL2, RGS19, RGS3, RGS5, RHEB, RHOA, RHOB, RHOC, RHOG, RIT1, RMND5A, RNASE1, RNASEH2C, RNF11, RNF13, RNF145, RNF149, RNF181, RNF187, RNF19A, RNF2, RNF213, RNF24, RNF7, RNH1, RNPS1, RO60, ROBO4, ROCK1, ROMO1, RPIA, RPL26L1, RPL36AL, RPN1, RPP30, RPS19BP1, RPS26, RPS6KA2, RRAGA, RRAS, RRBP1, RRP7A, RSF1, RSRC2, RSRP1, RSU1, RTF1, RTF2, RTL8A, RTL8C, RTN4, RWDD1, RWDD4, RYBP, S100A11, S100A16, S1PR1, SAE1, SAP18, SAP30BP, SAR1A, SAT1, SBDS, SCAF11, SCAND1, SCML1, SCN3B, SCP2, SDF2, SDF4, SDHAF2, SDHAF3, SDHB, SDHD, SEC13, SEC14L1, SEC22B, SEC23A, SEC31A, SEC61A1, SEC61B, SEC61G, SEC62, SEC63, SECISBP2, SELENOH, SELENOK, SELENOP, SELENOS, SELENOT, SELENOW, SERF2, SERINC1, SERINC3, SERP1, SERP2, SERPINB6, SERPINH1, SET, SETD5, SETX, SF1, SF3B1, SF3B2, SF3B6, SFPQ, SFT2D1, SGCB, SH2B3, SH3BGRL, SH3BGRL3, SH3BP5, SH3GLB1, SHC1, SHISA5, SIAH1, SIGIRR, SIKE1, SINHCAF, SIPA1, SIPA1L2, SIRAL2, SIVA1, SKIL, SLC12A2, SLC16A3, SLC20A1, SLC25A11, SLC25A24, SLC25A37, SLC2A3, SLC35B1, SLC35G2, SLC36A4, SLC38A1, SLC38A2, SLC39A1, SLC39A8, SLC4A7, SLC75A1, SLC9D1, SLIRP, SLTM, SMAD2, SMAD5, SMAGP, SMAP1, SMARCA4, SMARCA5, SMARCB1, SMARCC1, SMCO4, SMIM10L1, SMIM12, SMIM15, SMIM29, SMIM30, SMIM7, SMURF2, SNAP23, SNCA, SNCG, SNF8, SNRK, SNRNP25, SNRNP27, SNRPA1, SNRPB, SNRPB2, SNRPC, SNRPD1, SNRPG, SNRPN, SNW1, SNX3, SOCS3, SON, SORBS3, SOX11, SOX17, SOX18, SOX4, SPAG7, SPAG9, SPATS2, SPCS2, SPCS3, SPG21, SPPL2A, SPRED1, SPRING1, SPRY1, SPRY4, SPTAN1, SPTBN1, SPTSSA, SQLE, SREK1, SREK1IP1, SRI, SRP14, SRP19, SRP54, SRP9, SRPX, SRRM1, SRRM2, SRSF1, SRSF10, SRSF11, SRSF2, SRSF3, SRSF4, SRSF5, SRSF6, SRSF7, SRSF8, SRSF9, SS18L2, SSBP3, SSNA1, SSU72, STAG2, STARD3NL, STARD4, STARD7, STAU1, STC1, STIM2, STIP1, STK17A, STK25, STMN1, STMP1, STOML2, STRAP, STRN3, STUB1, STX10, STX4, SUB1, SUGT1, SUMO1, SUMO2, SUPT4H1, SURF4, SV2A, SVBP, SVIL, SVIP, SYAP1, SYNCRIP, SYNGR2, SYPL1, SYT1, SZRD1, TADA3, TAF11, TAF12, TAF7, TANK, TAOK1, TAX1BP1, TAX1BP3, TBC1D7, TBCA, TBCB, TCEA1, TCEA2, TCEAL4, TCEAL7, TCEAL9, TCF25, TCF4, TCIM, TCP1, TDG, TEAD2, TERF2IP, TEX264, TFAM, TFDP1, TFPI, TFPT, TGFB1, TGFB1I1, TGFBR2, TGIF1, TGOLN2, THBD, THOC3, THRAP3, THSD1, THY1, THYN1, TIAL1, TIE1, TIMCC, TIMM10, TIMM10B, TIMM17A, TIPRL, TJP1, TLE5, TLN1, TLNRD1, TM2D1, TM2D2, TM4SF1, TM4SF18, TM9SF2, TM9SF3, TMA7, TMBIM6, TMC6, TMCO1, TMED2, TMED3, TMED4, TMED7, TMED9, TMEM109, TMEM11, TMEM123, TMEM160, TMEM165, TMEM167A, TMEM170A, TMEM181, TMEM183A, TMEM203, TMEM204, TMEM205, TMEM208, TMEM219, TMEM230, TMEM243, TMEM248, TMEM255B, TMEM33, TMEM50A, TMEM50B, TMEM59, TMEM65, TMEM9B, TMPO, TMSB10, TMSB4X, TNFAIP1, TNFRSF10D, TNFRSF1A, TNPO1, TNRC6B, TOMM22, TOMM40, TOMM5, TOP1, TOR1A, TOR1AIP2, TP53I11, TP53I3, TP53INP2, TPBG, TPGS2, TPM3, TPM4, TPR, TPRKB, TPST2, TPT1, TRA2A, TRA2B, TRAF4, TRAM1, TRAPPC1, TRAPPC3, TRAPPC4, TRIAP1, TRIB3, TRIM2, TRIM27, TRIOBP, TRIR, TRMT10C, TRMT112, TRPT1, TSC22D1, TSC22D3, TSC22D4, TSG101, TSN, TSNAX, TSPAN13, TSPAN14, TSPAN15, TSPAN18, TSPAN4, TSPO, TSPYL1, TSR3, TTYH3, TUBA1A, TUBA1B, TUBB2A, TUBB6, TUBG1, TUG1, TUSC2, TUSC3, TWF2, TXN2, TXNDC12, TXNDC17, TXNDC9, TXNL4A, TXNRD1, U2SURP, UACA, UBA1, UBA2, UBALD2, UBE2A, UBE2B, UBE2D1, UBE2D2, UBE2D3, UBE2E1, UBE2F, UBE2G1, UBE2H, UBE2I, UBE2J1, UBE2J2, UBE2K, UBE2L3, UBE2M, UBE2N, UBE2Q1, UBE2R2, UBE2Z, UBL5, UBTD1, UFC1, UFD1, UFM1, UGDH, UNC5B, UPF3A, UPP1, UQCR11, URM1, UROS, USB1, USP11, USP14, USP22, USP31, USP9X, UTP11, UTRN, VAMP2, VAMP3, VAMP8, VAPA, VASP, VAT1, VCF1, VCL, VCP, VGLL4, VOPP1, VPS26A, VPS28, VPS29, VPS37A, VTI1B, WAC, WASF2, WBP2, WDR1, WDR26, WDR45B, WDR83OS, WIPI1, WSB1, WSB2, WTAP, WWTR1, XBP1, XIAP, XPNPEP1, XPO1, YAP1, YES1, YIPF3, YIPF4, YIPF5, YIPF6, YME1L1, YPEL2, YPEL5, YRDC, YTHDC1, YTHDF2, YWHAB, YWHAE, YWHAG, YWHAH, YWHAZ, YY1, ZC3H11A, ZC3H13, ZC3H15, ZCCHC10, ZCCHC17, ZDHHC12, ZDHHC21, ZDHHC3, ZDHHC6, ZDHHC9, ZEB1, ZFAND5, ZFAND6, ZFP36L2, ZMPSTE24, ZNF207, ZNF22, ZNF428, ZNF511, ZNF706, ZNHIT1, ZNRF1, ZSWIM7, ZYX
